Paper: PMC12593719
Gene lists read by software from the paper's tables and supplementary files (Rummagene). Names were converted to human gene symbols, whatever the organism studied; row order is not kept.

Column: peerj-13-20316-s003.docx-0-Target_gene
Genes (5): FHIP2A SLC38A2 MACC1 PSMC4 PPTC7
